Gene lists read by software from the paper's tables and supplementary files (Rummagene). Names were converted to human gene symbols, whatever the organism studied; row order is not kept.

Genes (14): ATM CLEC7A CXCL10 CXCL11 GBP4 IFIT1 IFIT2 IFIT3 IL18RAP ISG20 L3MBTL1 PML SEC24D TMEM140
Column: ol-15-04-4753.nxml--Gene_symbol
Caption: related to interferon for being already covered in previous studies (3,4) (Tables III and **IV**)  Final list of inversely correlated genes created from set B (IRF4#IRF3)ATMCLEC7ACXCL10CXCL11FLJ10213GBP4IFIT1IFIT2IFIT3IL18RAPISG20L3MBTLLOC729397PMLSEC24DTMEM140

Paper: PMC5876501
